Paper: PMC8542675
Gene lists read by software from the paper's tables and supplementary files (Rummagene). Names were converted to human gene symbols, whatever the organism studied; row order is not kept.

Column: fpsyg-12-685959.nxml--Unnamed_0
Caption: (Suhr, 2006). The correlation coefficient and discriminant validity of each variable are shown in **Table 3**  Correlation coefficient and discrimination validityQKSPCCSSMSIPICOMINTSATSC
Genes (6): CS, ERMAP, INTU, PC, SAT1, SI
